Paper: PMC11341827
Source: Rummagene, which extracts columns of genes from supplementary tables. Genes are given as human symbols even where the study used another organism, and not in the table's order.

Column: 41598_2024_69912_MOESM1_ESM.xlsx-DEG_WT_vs_AUTS2_het-Gene
Genes (57): EBF3 PDE4B KLF7 THSD7B AGXT EPB41L4A ZNF608 GABRE DACT1 ZSCAN1 STK32A TC2N ZNF681 CADM2 DYNLT3 CALB2 GABRA3 TAF9B STXBP6 SVEP1 ST6GAL2 SLC17A6 KLHL35 BEX4 BEST1 ECE2 TYR SSC5D RPL17-C18orf32 GFRA1 ELAPOR2 NYX CRYZ GUCY1A1 PTGER3 NSG1 CCDC50 DPYSL3 PCDHA11 C1orf115 GLRA2 NNAT ACOT7 PTCH1 EXOC4 STMN2 EDNRB ZNF804A LYNX1 NTS DCLK3 ECHDC3 HDX MAGEE1 MTUS2 SEC16B ZNF254

Column: 41598_2024_69912_MOESM1_ESM.xlsx-DEG_AUTS2_het_vs_homo-Gene
Genes (1908): EGFR PDGFRL FRZB KDM6B HIRA ITIH5 SPIN1 CSTF3 ATP2B4 NGF SPARC SPAST GJA1 FLVCR2 TTLL9 ABRACL MGAT3 MCF2L ANKLE1 ANKRD13B TPM1 EYA4 KCNIP3 YBX1 FAT1 PDZD2 CCDC9B HTATIP2 HTATSF1 ELK1 MEIS3 ELN DOK4 SSBP2 PACRG VWA5A CLEC18B BLVRB KIF3C FANCF GSTA4 GNRHR GAS2 SULF1 CAMKK2 MPPED1 TSC2 PPP2R5E CD59 SPX LRRIQ1 UBE4A ZNF84 ZNF490 LAYN TCF7 CXCL6 FOXO1 DOP1B PHF20 SARDH CAMK4 ZNF697 LYN EPHX2 ZBTB24 SIL1 GSK3A CCDC160 GPR12 SLC67A2 S100A2 AKAP14 TNS3 CHCHD6 CPNE8 SPTB CDH24 RBFOX2 COL4A4 ARRB1 FHIP1A CDH6 NT5DC1 ICAM1 MSRB3 CAVIN1 LTA MCAM LINGO1 RNF182 STXBP5 TGFBI ZNF300 SYTL2 MSH6 TIFA TNFRSF6B KCTD13 IP6K3 TTC29 QPRT TSPAN13 OSCP1 GBP1 BEX2 PRPSAP2 ANKDD1B PRSS8 PAPPA GATA2 NPHP1 OAS2 CD82 CHD3 WIF1 SLC39A8 PARP9 TMEM176B NRK MRPS18A DLGAP4 YWHAZ SLC39A6 CPSF1 GGA3 SGMS2 GTF2H5 SLC7A8 C15orf61 CASK TRIM33 ANGPTL4 ZNF510 RFX2 NOTCH2NLB ELOVL7 C8orf82 HENMT1 CFAP65 MAFF CTPS1 RASGRF2 CLDN1 LMTK3 CCDC71L SPHK1 C7orf57 C10orf88 NR2C2AP SPEF2 FILIP1L PTPRA CFAP77 SAMD14 RIBC2 CGREF1 GMNC GCC2 MMAA STPG1 SPMIP1 CFDP1 RNF34 SSBP3 GDF15 DGAT1 SLC44A3 GLUD2 NREP SOX11 TRAM2 P2RX6 GFOD1 PCBP3 AOX1 PCDHA3 ARHGAP29 KDM4A MAK TMEM109 DOCK10 GRB7 SCN3A SATB2 ATXN7L1 ADAMTS10 FN1 EXOC2 LSM2 RGL1 RNF144A CAPRIN1 CFAP107 RHOV TNKS ZNF23 RNF144B SLC12A2 IFI35 CNOT2 MID1IP1 COL5A2 ZBTB34 RPS6KA1 FCHO1 CDO1 SPAG6 CYSTM1 SLC12A7 BCAT2 R3HDM4 GAB2 OSBP2 DYNC1H1 CLDN3 SLC4A2 CABCOCO1 PCGF2 MIDN SULF2 SETD1B DYNC1I2 PTHLH CORO6 ST3GAL1 ZMIZ2 PLAU CHAMP1 ARMC6 PHF20L1 CDH12 GPD2 MFRP QTMAN PRKCQ FRMD4B STAT1 CRAMP1 MTUS2 CCDC81 CALML4 YWHAB EFHC2 CENPV POP1 SLC16A5 TTC13 TMEM117 TRDMT1 MAD2L2 PIAS4 ZNF48 DDX6 ZBED4 ADPRHL1 HS3ST3A1 DCN COQ3 CARD10 RABGAP1 FAM151A PDE6G U2SURP FOXN3 MOSPD1 CALM3 EXTL3 ZNF254 ZNF764 EPHA3 PCDHGB6 PCDHGA6 MLLT11 ZSWIM6 SRC PSME3IP1 TLCD4 TCTN1 ZNF623 SEMA3B CTIF TES ZBTB6 CNIH2 CRACR2B SELENOM TSHZ3 TRHDE SGK3 WIZ STX6 EML3 VNN1 GPR155 IVNS1ABP ACTA2 CBX8 LYPD1 SHBG METAP1 SMARCA4 EVL KIAA1549 CGNL1 RGS9BP FBLN2 HNRNPD LIME1 SARM1 SLC1A7 SERPINH1 HLA-A FANK1 GALNT17 SLC25A14 ZIC2 KDM2B ZNF148 NKAIN2 SPAG1 ZNF124 SLC7A4 CCND1 PBXIP1 OPRL1 JOSD1 ARAP3 WFDC1 FHIT SCN2B CFAP206 TBCC TTC12 RBM43 DSEL ZFP36L2 EPAS1 DUSP2 KAT14 SERPINE1 B3GNT2 PIH1D2 ITGA3 UROS TPD52L1 TSLIG3B ASXL3 ZNF398 MALL FSTL1 NTRK2 KLC1 CCDC181 SRRD SLC16A10 PFDN4 SYTL1 MYCN COLEC12 FOXS1 PKM PCSK9 PAK2 RAC3 PLVAP DHRS3 TPTEP2-CSNK1E TNFRSF1A PTGS1 ZNF695 ZNRD2 SNX4 SH2D5 TNFSF13B DEUP1 TAFA1 SNCAIP TBCB SYT3 BCL2 SRGAP2 UBE2QL1 RBM15B AFDN LRP8 CRYAB CDR2 RGS14 ARID1A PLSCR4 MED12L LRP1B CCDC125 RSPH4A GALNT9 HAPLN1 TRIP10 CHMP7 CFAP91 C1orf87 FHOD3 KBTBD6 MYOF TMEM272 EDAR PPP1R42 ATP2B3 DHX58 MERTK VCAN HERC5 CMTM7 N4BP1 NIPAL2 RASL10A ADORA1 FAHD2A PHF2 PODN RPSA2 ZNF793 FAH ZFP30 ZNF469 AGPAT2 PCGF3 PTPRS ARGLU1 PPA1 STIMATE DNAAF3 ZSCAN9 ZSCAN2 LRTM2 THAP2 CLEC11A NDUFAF5 GLRA2 SLC25A24 SELENOP ARHGEF16 HECTD4 RBM8A ZCCHC18 DTNB KANK1 ZNF354A TFPI2 SEMA3A FBXO45 ZNF354C BMF ZSCAN26 RSAD2 CHCHD10 COL1A1 SLC39A14 RGS11 PPP4R4 DCTN2 SETD9 ZNF33B PLEKHO1 SLC2A12 ROPN1 KLHL25 PCP4 FYCO1 DNLZ RANBP9 MAGED4 PTPRM C1R DMAP1 RASSF2 ATAT1 RHBDF1 CYP2S1 DYNLT3 DMRT3 SULT1A1 DKK2 RBBP8 ARMC1 NT5E ABCA4 CLIC2 ZNF33A CAMTA2 CHD5 LSS SDC2 TTC3 CCDC74B ZNF185 CACNG8 UTP14C CSRP2 ZKSCAN2 TNRC18 DOCK9 SACK1H SPOCD1 TNFSF10 PCDHB2 NTN5 CFAP57 MARCKSL1 GRID1 CDKL5 HSPB8 ZNF282 SMIM13 CEP170 ZNF133 DPCD ADAMTS1 GPR87 CROCC2 HLA-E PLCD3 WDR93 OMA1 IFT70A ZNF202 PITX1 MCUR1 UNC93B1 KHK ZNF646 MPST NUAK1 FAM89B PAFAH1B3 AJUBA SNRPF BCAR3 MRGBP TATDN2 GOLGA8B CTSH SYPL2 TMEM177 RGN LDB1 ZNF512B ABTB3 RIPPLY3 GSPT1 OLAH ANKRD37 GOLGA8M PLAAT3 ZFP36 SLC5A6 MBOAT1 MLLT3 RTN1 GALNT5 LMOD1 CD55 MYOZ3 ZNF841 KLHL2 CALM1 SMIM1 ZCCHC14 COBLL1 EXOC6B HAAO MATR3 MEX3D FAM217B GNB1 BDNF CLMP ZNF644 DNASE1L2 KIAA0319 FMO4 MEGF11 ZFP82 RIMKLA CLASP1 RDH10 RAPGEF2 SLC7A1 TENT5A INHBA SH3RF1 CASP2 ADAT1 MRAP2 ARL8A RGS4 DNAH10 KLK4 ACACA HSDL1 IL1R1 SFPQ BARX2 MYL9 FAM110A FNTA MX1 FRMD3 RAB20 PID1 PANX1 ASS1 SULT4A1 TMEM164 ARHGEF2 ZDHHC1 ZBED5 GRAMD2B CHST2 HRCT1 GPR85 IL5RA SLC17A8 DRD5 TRIM13 HLA-B STOX1 TIAM2 ENTREP1 LAMB3 LGI1 ANKRD34A IFITM3 BDH2 SLC1A4 MAL FAM124A APLP1 FRMPD3 NAIP SPIN2A KRT17 DLC1 BCL11A TSPAN5 ITPRID1 PLEKHB1 PLXNA1 ODAD2 DBN1 TSTD2 LIMCH1 FGD1 REEP1 ZMYND12 PLA2G4A IFIT3 SSX2IP CTSD KIF21A RUBCN KIF26A HGFAC RPE65 PRELID3A RHOD F5 FRAS1 NTM TMEM167A FGF2 KIAA0513 PCDHGB7 CCDC28A RAB32 COPZ2 SAYSD1 CCSER1 SMUG1 MICAL3 GID8 MFAP3L NLN SPMIP6 NME5 TCP11L2 FEZ1 WWC2 PCDHGB4 MAGED4B CD74 TCEA2 PDGFB FDCSP SHISA5 B4GALT2 ELL3 FGFR3 MAB21L2 YPEL1 SOSTDC1 PRTG NPC2 FBLN5 PFKM LCA5 NCS1 EIF4A1 CYRIA PDE5A RGS8 SH3RF2 CCDC170 PHF6 HERC1 NPNT INPP5D S100A1 ESRP2 PRIMA1 KLRF2 ID1 VASH1 IL6R ANO8 UCHL1 LRRC8B NFKB2 SH3BP5 LMTK2 MAPKAPK5 INSR FAM149A CIB1 SPAG17 MICAL2 GCA AUTS2 ARPC1B CFAP46 TSPYL4 CYP24A1 LOXL4 KCNS3 C19orf12 TANC2 BASP1 LRRC9 S100A6 STRADA ABHD17C TLE5 APOL6 KIF19 ADORA2B ADCK5 ULK3 FLAD1 HDAC4 PHF14 GPAT4 DMAC2L DOCK4 RANBP3L FDXACB1 SCAMP5 USP24 SEMA3E CFAP90 LNX1 LGALS1 DUSP6 PYROXD2 ZNF2 FBXW9 KLHL8 ZNF239 ATF7-NPFF PAPSS2 ATXN7L3 TSPAN14 ANK2 OVCH1 FAS ATXN10 TNFRSF14 CHL1 EPPK1 STRBP ZNF474 PIK3R2 SRGAP1 DOK5 OXER1 RUNX1 EXOSC2 OSBPL5 PGM5 METTL24 PLPP1 BRSK2 BRWD3 SERF1B ZMYND8 FAM81B ZNF569 SLC25A43 CLTRN UBXN2B EDC3 WDR47 KLHDC8B BACC1 PPP1R13L KLHDC7A DBNDD2 ICA1 TCF20 PSPC1 DNAAF8 CPAP TRADD FAM153A BMERB1 PPIL2 TMSB10 BHLHE40 FOXO3B B3GNT5 SCUBE1 BMP2 VSIG10L MYCBP2 KANK2 FAM47E-STBD1 DCDC1 CX3CL1 ECHDC3 PICK1 CCDC116 GNB1L HDHD5 SHANK1 RPA4 HS6ST1 IRS4 ZNF641 EOGT FJX1 GALNT10 SMIM24 ABCD2 RRP1B SLC30A1 COA7 MAMDC2 KRT18 RCBTB2 KCNK2 ARID4A RSPH1 RTL8B RPL7L1 PAIP1 SNTB1 AMTN FNBP1 FAM20C ZBTB33 MGAT5B ZNF85 POGK TTI1 LZIC CCDC112 RGL3 FAT2 CACNB3 DDAH2 F2RL1 KCNK13 DRAM1 POLR2B ZNF517 ZNF22 APOBEC3C PLCB2 GRB2 SPON2 NMB ZNF708 IQCK H1-10 RNF220 POLR3A TM4SF1 RTL8A CPAMD8 PRSS23 DPY19L1 GPSM1 HOOK1 PLBD1 ARL15 PHF11 IFI30 TBC1D30 WDR82 SERPINB8 SNRPB2 FMNL1 PPP1R14B TYR ADTRP SLC47A2 ZNF689 GPAM LMAN1 RAP2A ZC4H2 ATP13A4 NXPH2 KBTBD2 MDH1B EPHX1 BICRA SWT1 CYRIB LAMC2 NOG TBC1D14 BPIFB3 CITED4 RABIF PLEKHA2 CSE1L PARP12 NELL2 RABEP1 INPP4B PMAIP1 DOCK8 ETV4 ZNF493 ANXA2 H2BC12L TECPR1 NR3C2 SLC2A13 KCNA5 USP20 EHBP1 MAGEC3 NICN1 PALM PPP1R9B PWP1 RCOR1 DSG2 RASSF3 BAK1 SRCIN1 PCYOX1L PLS1 ZGLP1 MET GPX8 UBE2O ZNF292 WDR87 CD8A HMOX1 CELF2 COL9A1 FNDC5 PPP6R2 ACTN4 NKRF FAM110B CDHR2 PLPPR2 SDC4 CSK CILK1 C10orf105 ZNF385A PARM1 SLC16A14 ANXA11 CMTM8 DLK2 ARL17A ZSCAN1 ADGRG6 C4B_2 CERS6 FGD6 ALPK1 NBEA RAF1 MAF CRACDL GSK3B SLC37A3 CAMSAP3 TRIO DNAI4 MED27 TMEM14C CAVIN3 CNKSR2 ACLY CFAP210 TUBA4A TMTC1 ZNF484 HIVEP2 SPTAN1 GDI1 LRATD2 KDR SRPX ALKBH2 EPHB3 DNAH7 GRAMD2A MYT1L RSF1 ASPHD1 SECISBP2 TGFBR3 GIPC2 SLC35E2B POLR3F MMP7 SPIRE1 BMP6 LSM5 ROR2 STEAP2 ZNF778 GMIP AMER1 BACE2 AGAP3 FXYD1 PPP3CB BRINP1 SPSB1 PKD1L2 PDK4 EPS8L2 AREL1 CFAP96 CLVS1 PARP10 APBB1 PLEKHH2 S100A13 CPXM2 NCMAP CTSO CD40 TMEM150C GMPR UBE2K CFAP74 CAMK2B RASGRP1 PHACTR2 SHF RASIP1 GALNT11 FAM117B SOX10 SCG5 ZNF551 FBXO4 NR1D1 PRKCZ ZIC1 ANKRD34B UBE2T TM4SF18 GTF2IRD2B RTF1 HDC PTGDS PPP1R12A PRR18 UBXN11 EIF4E2 TGFB1 TP53RK SCNN1G MINDY4 SLAIN2 CETN2 KL RNF146 ADCY8 TOMM40L RBPMS PHF12 ZIC5 CYB5R4 FOLR1 ETS2 POU2AF1 F7 CADPS2 SECTM1 CXXC5 DCTN6 FBN2 GSDMD ARPC5 DCAF4 EDN2 SH3TC1 PLPPR1 ZBTB17 CDKN2B BTF3L4 OSMR NSUN3 PLTP USP35 ANP32A CYP27A1 POLR2L HS3ST1 MFHAS1 LPCAT2 ATP9A UBD DENND1B ARMC3 TSPAN19 ATP13A5 IQUB GRIK5 UNC5A DTX3 DNAAF19 CCDC60 HEATR3 GAD1 LMBRD2 BCR ING4 MFSD6 PIP5K1B KDM5B RHNO1 PROS1 PDCD11 SOCS3 CSRNP3 BGN PAFAH1B2 KLF15 SACK1G DNM3 DCLK3 SET SBK1 TSNARE1 DENND2C ERC1 GRIA3 PCBD1 RAB35 FOXF1 KCNMB4 TCEAL2 STEAP3 SPA17 COMMD3 WIPF3 RALGDS CORO1C PABPC4L EFCAB12 NDNF FANCL CTSL DMRTA1 QNG1 BEX4 PTPRD ST3GAL2 TMSB15B RPS6KC1 CTSZ PCDHA6 VCL MOB3C FBLIM1 ABHD16B ANKK1 LRCH1 NCOA1 PI4KA CTTNBP2NL NONO CES4A PRKG2 TRPC6 CDC42EP3 ACOX2 ERMN HMCN1 SYBU RPUSD1 DNAI3 RHOC FBXO46 AHNAK LRRC18 HNRNPA1 PRCP MYH14 CIMAP3 RAD1 TEX9 DOCK5 FGFBP3 ADAMTS14 RNF2 C1QTNF5 SUN2 MYO9A CORO7 VASN OAS1 B3GALT5 AKT3 PRKAA2 PRDM10 ZNF692 HERC3 CENPT SORD KLF5 PTPN4 CISD3 HDX COP1 CCDC69 ART3 CD24 EFHC1 SYTL5 CBLN3 NDST3 PLAAT4 ELK3 IGSF10 ARMCX5-GPRASP2 PTCH2 SCNN1A CFAP69 MYCL RUSC1 RTN3 MGST2 PCDHGA3 DNAI1 SERPINB1 PLS3 SERPINF2 TGM2 ELOVL4 PDIK1L EXD2 CDC5L CIMAP1B EPC2 MORC2 CDH3 PRAG1 IQCH USP31 AMPD2 ZNF281 SVBP SLC20A2 NDUFAF1 NETO2 EPB41L4B TNFAIP3 MYO5C ADAMTSL2 SOX1 FOXD4L5 SLC35F2 BST2 LETM1 RGS2 FAM171A1 CCN2 TEAD4 CXCL16 MRGPRF SEMA3F STOM MBNL2 MAGEE1 HFE SIX4 PLXNA4 FAM43B CPA4 SH2D4B VASH2 OGDHL RREB1 TNFSF13 HLA-DMA PRDM15 SERTM1 GBE1 ORAI3 ABR PLXND1 MAOB RMND5B FAM20B PEBP4 TAPBP CIMIP5 SORL1 RBM20 MAPKAPK3 MB21D2 LCAT DTX3L CDH1 KIDINS220 DYNLT5 MSX2 TOM1L1 TCTN2 UBQLN2 NCOA2 AVPI1 FTSJ1 EHD4 SERPINA3 RAB17 ZFP69B BCL7A VPS28 THRA ACTR1A VWA3A PAPSS1 PRR14L MLF1 CSAD NPSR1 TOP2B FAM107B TPRKB PREP HDAC2 STRIP2 ZFP64 IGFBP6 DCTN1 PIERCE1 IRF6 NCOA6 MAPKBP1 NUTM2D MCTP2 MCF2 C22orf15 DNAI7 ERICH2 SPATA18 FMNL2 GPX1 BLNK NBPF3 INTS6L BRSK1 KCNQ5 PRLR CCDC120 LRRTM4 SSH2 ENC1 PPP2R3A SDSL KDELR3 ZNF880 STMND1 PLA1A POU3F1 CADM4 MCPH1 EPN3 CLDN19 RAB36 ARHGAP8 SLC39A12 IGDCC3 SPSB4 ATP13A2 SCN8A PPIP5K2 PDE11A MARVELD2 ADAM9 DNAH6 RTL6 IL13RA2 TNK1 COMT SEPTIN11 IP6K2 ADAM12 CFAP100 STOML1 POGZ CLASP2 JPT1 IFT74 NBL1 ZC2HC1A RBMS1 MAP3K19 RIOK1 SNTA1 H1-2 ZNF285 YAP1 GPR21 PCSK6 MACROD2 TMEM240 RPP40 HNRNPA0 AGTRAP ADGRL1 MAPK8 NCKAP5 BRD3 SLC36A1 MACO1 VILL CYP11A1 LRRC3 PGAM2 LTBP4 IL13RA1 TRAPPC6B ZNF462 PRICKLE3 PACS2 CHTOP ATP1B3 GOLGA7B BRD9 FAM216B CCDC50 ARHGEF5 GFOD2 ZC2HC1C STX7 PDLIM1 CTBS H3-3A RBBP4 TAGLN APOE BAMBI GUCY2C ADAMTS7 WLS CREB1 SLCO1A2 TNFRSF10A SCIN MAGEE2 CFL1 DAW1 MBP VN1R1 LLGL2 C12orf57 PLXDC2 RNGTT GNGT1 TLCD2 RASGEF1A WSB2 MAP6 VWF MAN2A1 THEM6 TYW1B MAPK7 ZNF594 ZBTB12 PCDHB14 TREX1 LRRC49 MAP3K9 ZMAT2 CACNA2D1 LIMS2 GPR161 SLC2A1 PCDHB16 HDGFL3 SPATA4 INPP5E MDN1 PODNL1 CASZ1 CYP21A2 ADAMTSL5 BOP1 SLC25A48 VHL PCDHB6 MVP EHMT2 DENND1C SMC6 PDLIM5 TBL1XR1 CTCF VPS72 ZNF496 DSP SH3RF3 AGXT PPP1R18 METTL2B RUNX2 WDR41 GPNMB USP7 KCNJ13 SGSM2 NMNAT2 ZBTB18 SLC28A3 GTF2I EMB CGN ADPRH MEX3A RGS9 ZFP62 LRFN4 FAM135B LRRC46 RARRES2 TUBB3 CD164 CEP295 TRPM1 NR2C2 PELI2 SNX27 TBX15 NKX3-1 COL17A1 FRK MEAF6 HLA-C SH2B2 CBX1 KCNJ3 CLDN5 REEP6 MAPK8IP3 NPVF PLAC9 GTF2A1L IGLON5 TTLL12 BCAS1 SPATS2 NENF SHROOM4 HOXB2 LRRC20 KCNAB3 ANGPTL6 LRRC56 MRPL30 TMOD1 MYO3B ZNF428 CTNNAL1 KIAA0930 LBX2 BRD10 RELL2 PATZ1 ZNF782 TMEM72 NEUROD2 RCAN2 SAMD11 RIBC1 IRAG2 CDC42BPG STYK1 GPC2 MKRN1 CIMIP2B ZMYM4 HSPB1 SCD5 SLC8A2 HYCC1 CFAP95 RARB NOXRED1 ABL2 SPPL3 MICAL1 CFAP184 PAK5 SEPTIN5 BCL3 NEO1 TMEM176A PGBD5 CRHR2 ITPKB CFAP47 RB1CC1 SOS1 MATN3 MICU1 CCDC102A ZC3H13 SH3YL1 FKBP1B PCDHGA2 FUOM PCDH8 RIN2 FAM89A EXPH5 NPDC1 PHF21B MARCHF9 CDCP1 SLIT2 GNAQ TIMP1 CRTC1 SMCO4 YWHAG VPS45 CSDC2 DDIT4L PPP1R3B PTMA PLPPR3 BHLHE41 LRP3 VAT1L CFAP43 NEXN PNMA1 TMBIM1 AK7 CUX2 KLHL32 MYLK ZNF318 DLGAP1 TTC7A C6orf58 SERP2 PLCXD2 ADCYAP1R1 CDKN1B KIAA1586 GOPC GDPD1 PDZRN3 PCDHB10 PAQR5 GCHFR CACNA1A HNRNPUL2 PRSS55 CSNK1G3 CEL CFAP52 PRODH HMGN4 TRPM3 SPOCK3 H2BW2 PDCL3 TRIM25 PSMG4 CA4 SYDE1 ANKRD1 KIFAP3 CHMP4C DNALI1 SSC5D RNF20 DNM1L GNAI1 DBNDD1 DPYD ARL4A OR51E2 CFAP70 OBI1 TGFBR2 NME1 TJP3 GAS2L2 ERBB4 GSTM5 MACIR ATP10D RELB THAP12 NDUFAF2 PTGIS PLP2 PTGFR MYADML2 SMARCD3 C3orf80 NLRX1 ITGB4 CCN1 DCTN5 PIK3C2B GLIS3 STING1 PCDH17 CD302 NUP93 ILF3 TRIP6 ZNF10 ID3 SLCO4C1 MGAM2 ARHGAP6 SAMD10 UCK2 VPS51 RUSC2 UGGT1 CDC50A YBX3 GLYATL1B SOX12 USP11 FBXL19 CDC42EP5 SLC16A2 GLB1L LRRC8E ARB2A GAB3 TMEM108 C14orf180 ALPK3 DAB2 SIMC1 CERKL ZNF514 TTC28 CCL2 ATP8A2 EFNB2 SPTBN2 RNF5 NUDCD3 LRRC73 NACAD MYH9 TUBB6 RNF130 GOLGA8A YWHAQ CHI3L1 FGF12 TMEM63A TNNC1 POLR1E CIMIP6 MANEAL FBP2 ZBTB14 BEND3 ZFP37 SPTLC3 MRPS17 NUDT3 PLXNA2 RAPGEFL1 ADA2 MEX3B SYNE3 ARRB2 KLF8 SUMO2 FYB2 PROM2 TTLL10 XDH UPF3B PGD NOS3 TMEM25 ST6GAL1 MED7 H3C10 LDHD SLC66A3 ZNF528 ZNF337 CHST3 B3GNT9 MAZ PRR14 TSPAN4 TUBB SLC44A5 P3H2 MAGI2 PLEKHG4 DRC1 C1orf159 CDK19 DPP6 ZNF142 PRR29 ITPRIPL2 SMAD6 ZNF512 SV2A KMT5B COL14A1 ARHGEF37 MYRIP GPM6A USF1 SLC16A9 POU2AF3 RAB4B TXNRD2 ABHD14B GZMA KIRREL3 ANXA1 SPEN MEF2C MAP1B TCAF1 CFI SUCLG2 PCSK5 ANO6 STRIP1 PPP2R2B EPHA6 CBX3 KCNJ8 FAM117A USP3 LRP12 ZNF74 GLTPD2 SOFU1 TYRP1 ZNF821 ST6GALNAC2 KISS1R SERPINB9 MAPK15 VPS26B CREB3L2 RFTN1 ZNF197 MORN5 IL1RAP PTDSS1 GPR157 UBXN10 TUBA1A DTD1 CFAP45 HYDIN HIVEP3 PCMTD2

Column: 41598_2024_69912_MOESM1_ESM.xlsx-DEG_WT_vs_AUTS2_homo-Gene
Genes (971): ZFP36 QSOX2 CSK ZFP62 GAD1 ABLIM3 JOSD2 PROX1 ANKRD13B WNT7B MAPK11 KIAA1755 RIMKLB SFRP2 ZIC5 LMOD1 HYCC1 FA2H NEUROD1 PALS2 SOX12 RNF13 MCC MPPED1 NHLH2 GNG13 UNC119B GRID1 ST3GAL6 USP35 SRGAP1 CPA4 REEP1 UNC5A PTGER3 RHOC SASH1 BASP1 DIRAS3 BCAP29 DCLK3 DHX32 WDR47 TAC1 MPPED2 KCNQ4 NYAP1 SPTBN2 ANKRD12 AAGAB KCNMB4 PCDHGA2 MFSD6 RAB8B SCN8A SH3BGRL2 SLC8A2 MOB1A SIAH3 SYT9 PRTG DACH1 ADGRL2 CLEC18B FRMPD2 INSM2 ADAMTS18 TECPR1 PLEKHG4 ST8SIA2 PDIA5 CALB2 STK32A CCDC69 IGLON5 GABRE TMEM74 VNN1 ERBB4 CDKN1B PODXL FNDC3B ADAMTS1 EPHA6 RIMKLA KCNC3 CACNA1B GREB1L SCNN1B CAMK4 ANGPTL1 SRPX MYO5A HES1 ID2 SYBU AGT BACH2 TMEM132A BGN SPTAN1 PRSS23 PTGFR HTR1D GPD2 CEMIP2 PDE10A DCBLD2 PCDH15 NTN1 WNT8B TMEM47 ADGRL3 RCN2 SOX11 RPGRIP1 TGM2 MCFD2 RB1CC1 TNRC18 CACNB3 VSIG10L B3GAT2 SERPINB6 DLGAP1 ROM1 DYNLT3 BEST1 KCTD13 RREB1 GOLGA7B ARHGEF16 H1-0 CAMK2B RARB CDK5R1 ZNF619 SRGAP2 CLIC2 PTH2R TTBK1 TGFBR3 LAMP5 SLC16A14 SLC22A15 LZTS1 AHNAK PRKG2 SLC35A2 TMEM121B MAGEE1 TBR1 CTXN1 LPL CACNA1F THEM4 CAMSAP3 NTRK2 ENDOD1 SERF1A CAMKV LHFPL2 NIPAL2 MGAT3 KCNH8 TMEM151B TRIM2 CCDC28A PHACTR3 BCL9 TGFB2 KIAA1958 ATXN7L3 KCNH3 PROM2 CREB3L2 NTRK3 JPT1 PCGF5 TAFA5 PGBD5 ARHGEF17 GFRA2 FGFR3 HDX KCNK2 PTPRS STRIP2 OPRL1 NCK2 ASXL1 CDK19 VSX1 BTF3 GJA1 PRDM13 GOLGA8A CYBRD1 CIC LURAP1L ART3 MERTK KIF21B LRATD2 GLUD1 EYA1 RC3H2 CNTFR NELL2 CACNG8 LIX1 CANX RBFOX2 SUMO2 CTTNBP2NL ARGLU1 ITGA4 CD274 HHIP SHANK2 ZFHX3 MYB SHTN1 PTPN13 POLR1D PDZD2 CXXC4 PHF20L1 PDGFA ELK1 LHX5 SLC30A1 FLRT2 NFKB1 BZW2 PCDHGB4 ATP8A2 CSNK1E MYH14 ST3GAL1 HEY2 VASH2 RAP2A PRDM2 ANKRD44 ACAP3 ABCB1 MYLK LMO7 MAP3K10 RPH3A DKK3 HS3ST3B1 CAMKK2 LHX4 TMEM164 ZNF593OS MGAT5B RARRES2 RALGPS1 DRAXIN DPP6 CLDN11 FAT4 HOXB4 CDH24 RBFOX3 GM2A DOCK9 LIPG CHRNB2 CTSB EPHA5 MAP2 APOL2 PTCH2 CCDC71L VARS2 KIAA0513 CTF1 RASL11B UBE2QL1 GPAM ASPHD1 HAS2 GAB2 ZNF362 PLAAT3 ZNRF1 SEMA4B BARHL2 SMARCA4 YPEL1 IRS1 P2RY1 PI4KA HS6ST1 PIK3C2B TRHDE GREB1 HOXB2 MAPK8 CHD3 ZNF558 FAM114A1 AKR1C1 CSRP2 FBN3 PCSK1 S100A6 IGSF3 SORCS2 MVP HIVEP2 RASL10A DLG2 FOXP2 CRTAC1 GRAMD2B TEKT4 DHRS7 NRIP1 ABL2 TNS3 EFNB2 TRH VN1R1 MARCHF8 SCRT2 SLC5A12 SCN4B GSK3B ITPRID1 FAM89A KMT2C RUSC1 RRAD WIF1 SH3RF3 ATOH8 FEZ1 LRATD1 MEF2C CNR1 LINGO1 KLF8 GRIA3 TANC1 IGDCC4 FBLIM1 ARR3 P3H2 KCNQ5 PCDHB13 LIME1 TFAP2B RTN1 HLA-E HMX1 FOXI3 GPR12 ELAVL3 SLAIN2 NES ZFTA NRXN2 KDM6B FSCN1 PAK5 RUNX1T1 PRDM8 GPX3 ZNF841 ADGRG6 PLPPR5 KBTBD11 DISP2 MCUR1 ARK2C ATL1 GAD2 RGS4 HAPLN1 TRAM1 MGMT FEZF2 GAL3ST4 PIK3R2 WASF2 IL6R BHLHE41 LY6H SLCO5A1 KLHL34 SOX4 FAM20B ZNF490 HOXB6 ATAT1 SYT3 GPR85 ALK NAB1 GUCY1A1 TMEM45B GPM6A ABHD17C SCG2 CHRM5 MYCN BCL7A FMNL1 SHANK1 SLC26A4 CLVS1 FAM110B MINAR1 C19orf81 EDNRA MEX3A NACAD YEATS2 CNGB1 EXOC4 FCHO1 VAX1 VWF CXXC5 CRYZ ZFP36L2 GRIN2B LRRC3 LRRTM4 CHPT1 ARHGAP29 NNAT SPATA18 ARL4A KCNIP3 GNAT1 AGAP3 SMIM10L1 VAT1 DYRK2 STON2 LRRC10B EBF3 MAPKBP1 KIAA1671 NLGN2 NFASC NLGN1 HEYL DENND2A ZMIZ2 PARP8 EDNRB HIP1R LHX1 PCDHB9 NTN4 PAPPA TUBB2A CTIF MT2A KLHL21 ZFP69B SPOCK2 LRIT3 DNM3 ZBTB18 TP53I13 SSH2 MCAM CPLX4 FRMD3 MTCL3 RGS9 GABRR2 WASF1 HSDL1 OTUD7B PCGF2 FAM117B TAFA3 SCG3 CYTH1 CRYL1 THY1 VRK2 SH2D4B NBL1 THEM6 GTF3A ZNF385A WDR86 FHOD3 MEST TOM1L1 CADM4 JPH1 TAFA4 TYW3 GPR22 ANKS1B MAL BRINP3 PBRM1 GNAI1 ARRB1 APCDD1L PPP2R5E CSMD2 ACVR2A ASXL3 ACTL6B GPR21 PCDHA11 TRIO GABRB2 ADORA1 CELF5 COL28A1 CACNA1A CAST UCK2 EBF1 RAPGEF2 NOL4 MCF2 DENND2B SLCO4C1 SULT4A1 MAP7 SYT16 PLCXD1 DACT2 CCDC181 CCND1 ZNF33B AKR1C2 PDC KIAA0319 RSPO3 MPRIP FN1 INHBA MYO1B VAV2 SUCLG2 SULF2 NRBP1 IQCJ-SCHIP1 SVBP LGI2 RBM24 NREP THSD7B LTBP4 EPHA7 HOXA1 RHBDF1 PDE1A WNT2B ACTA2 SPTBN4 AMPH TAFA1 NR2E3 PENK CLDN1 CACNA1E CHST15 NEUROD2 PLEKHA7 RTN4RL2 ELMO1 ADRA2A PCDH8 HTR1A FBN2 LIMCH1 HSPB8 POGK DOCK4 ARPP21 ZNF512B ZIC2 ARHGAP21 RASGRP1 UBE2T NR4A3 LRRC37B POU3F1 SEPTIN5 PHACTR1 PYGL CYRIA PGF BTF3L4 AMIGO2 NAV3 FOXO1 CORO7 FNBP1L GRIA1 GPRC5B CTNND2 KCNQ2 PTCH1 STON1 LCA5 ZNF300 HSD17B2 ADGRB3 FGD1 TUBB3 KCNMA1 CWC27 USH2A ENTPD2 KCNN2 SHISAL2A ZFP36L1 CACNA1G PTPRO NTM ARHGAP33 NUAK1 NKAIN2 ACTR3B HIVEP3 GRIN3A MAK AHI1 ALKAL2 TRIM56 BTNL9 CHD7 KCNG1 ZNF626 DACT1 CELF2 B3GAT1 STAT3 ADGRL1 PRKCZ HRK SLC35F2 CRY1 ABR SNX7 GDA CBLN1 GABRA3 GPC2 MLLT3 ADD2 NANOS1 NUDT4B NAV2 POU6F2 DPF1 TCEAL2 PTCHD1 SBK1 ISL1 JPH4 PLCD3 PDE4B CNKSR2 DOCK10 ELAVL4 PID1 SSBP2 KLHL13 AKT3 SUN2 BACC1 SEC16B PCDHA6 EML1 PALM3 CACNG7 ISLR2 MDFI CEBPD ITGA11 FGD5 MXRA7 IGFBP3 SDC4 FAM47E LY6E SLA KATNIP CHRNA4 LRRC20 TUBB2B MAOA PLEKHB1 EPB41L4A TTC8 GAS2 THNSL2 ELN SERTM1 FJX1 NEO1 SALL3 ATCAY EFHD2 RFTN1 SCAF11 MEIS3 EOGT EPHA3 UBE2K ZNF536 PLD1 ZIC3 POU6F1 PLD4 CACNG5 ANOS1 POPDC1 SLC32A1 LMTK3 GPR37L1 C1R CORO2B TMEM201 GLYCTK PALM LYNX1 SERPINH1 CDKL5 TBC1D14 TET3 LGR5 PMP22 RCOR2 LRRC7 CLMP NOVA2 PRSS56 PRSS35 RBMS1 KIF26A NGLY1 SPEN HERC1 KLF5 RBFOX1 FSTL5 CCDC112 PCSK9 TRIP10 DCX PLSCR4 TEAD3 GRID2 RASSF8 NEUROD6 RELN RSPO2 TRIM66 CLVS2 PIP4K2B ZNF621 ZNF197 LNPEP EHMT2 PBX3 LRCH1 CLASP2 BRINP1 FRY CTNNAL1 CFLAR ERFE AP3S1 TCF20 RIOX2 ACSS1 CCSER1 PLAAT1 PROKR2 DOK5 ETFB PPP1R16B TMBIM6 GPC1 RUSC2 DOK4 MYCL HS3ST1 CDH6 TIFA FAM107B GCC2 TTC9B LMO1 CD9 TTLL12 CALCOCO2 LRP3 PLP2 PDE5A CLEC11A BOP1 B4GALNT4 IGFBP2 RYR2 NEDD4L COL13A1 TBC1D30 PCDHB6 NPAS4 MBP RGN DLGAP4 NRXN1 DHRS3 FYCO1 TP73 EEF1A2 GPRIN1 GRK5 SAMD5 PPP2R3A RDH10 SERPINE3 LRRN1 BCL11B ELFN1 RCOR1 MAN2A1 C1orf216 PLPPR4 CHI3L1 MN1 DAAM2 R3HDM2 ASIC1 SELENOF GYG1 ITIH2 KIRREL3 C1QTNF3 MTSS1 PLCL2 FXYD3 GJD2 STK17B SAMD1 DSCAM SLC4A10 NDNF PPM1L STRADB RAB31 DNAJB1 HOXB7 SYNPO ATXN7L1 RIPOR3 SH3RF1 MCF2L C4A B4GALT2 CFAP300 HPCA NKAIN4 OTX2 KIAA0408 PCDHA4 TUBA4A TSHZ3 GPR158 FLNC FOXO6 FOXG1 PCDHB16 ZNF85 ATP1B2 AUTS2 CHL1 OPN1SW BSN RTN2 SLC24A2 SCUBE1 DISP3 SHISA7 SLC26A11 GNRHR RAD50 PELI2 GNPTAB DCAF5 ITGA6 NRL MYT1L PTPN3 TFE3 FAT3 B4GALT5 CRABP1 GRIA2 MARCHF4 KCNK12 STAT4 CSAD SORL1 PLPPR3 FUT9 MTUS2 CHRM1 FAM171B CALB1 PPP1R18 RELL2 CHRFAM7A TOMM40L CELSR3 THRB SKI SEPTIN3 ABCD2 MAP7D3 DBNDD1 MED13L MAPK8IP3 SAYSD1 GFOD1 ARG2 HS6ST3 LAMP2 EPHB3 ZMYND8 PRDX6 APOD MYOZ3 MAB21L1 LYPD1 PTPN4 MBNL2 GRIA4 PRR5L ADGRG2 TAF9B TMEM271 MACIR CFI GMIP OLFML2B GFRA1 ISOC1 FBXO46 GRB2 SERINC2 SEMA3B PDE2A NTSR1 DLL3 MEIS1 PCCA CDHR3 ADD3 SPAST
